Paper: PMC11813272
Source: Rummagene, which extracts columns of genes from supplementary tables. Genes are given as human symbols even where the study used another organism, and not in the table's order.

Column: cro-2025-0018-0001-543453.nxml-Table_2-Gene
Genes (18): ALK, BRAF, EGFR, ERBB2, FGFR2, KIT, KRAS, MET, MYC, NKX2-1, NRAS, NTRK2, NTRK3, PDGFRA, PIK3CA, RET, ROS1, TP53
